Paper: PMC8986146
Gene lists read by software from the paper's tables and supplementary files (Rummagene). Names were converted to human gene symbols, whatever the organism studied; row order is not kept.

Column: CAM4-11-1712.nxml--Unnamed_0
Caption: However, more TRIMs were also stimulatory and cancerogenic factors in HCC (Table **4**)  Studies reporting that TRIMs promote HCC carcinogenesisTRIM37TRIM28/KAP1TRIM32TRIM44TRIM11TRIM31TRIM52TRIM65TRIM29TRIM7TRIM66TRIM25TRIM59
Genes (11): TRIM6, TRIM11, TRIM31, TRIM16, TRIM55, TRIM24, TRIM37, TRIM28, TRIM59, TRIM45, TRIM52

Column: CAM4-11-1712.nxml--TRIM_member
Genes (12): TRIM44, TRIM66, TRIM25, TRIM32, TRIM7, TRIM52, TRIM59, TRIM31, TRIM37, TRIM29, TRIM11, TRIM65
